Gene lists read by software from the paper's tables and supplementary files (Rummagene). Names were converted to human gene symbols, whatever the organism studied; row order is not kept.

Genes (12): DPYSL3, CEBPA, GJA1, CDH1, PGR, NANOG, NOS2, MYC, KLF4, VEGFA, CDKN1A, POU5F1
Column: CPB-19-611.nxml--Unnamed_0
Caption: **1**  Multiple genes have been targeted by saRNAsCDKN1AVEGFACDH1PGRNANOGKLF4MYCMafANOS2NKX3–1CEBPAOCT4GJA1DPYSL3

Paper: PMC6204661
